Paper: PMC10920011
Source: Rummagene, which extracts columns of genes from supplementary tables. Genes are given as human symbols even where the study used another organism, and not in the table's order.

Column: mmc1.docx-0-Gene
Genes (11): MMP9, CASP8, IL6, CASP3, CASP1, CASP7, CASP6, BAX, MMP3, PTGS2, MMP2
